Paper: PMC10329125
Source: Rummagene, which extracts columns of genes from supplementary tables. Genes are given as human symbols even where the study used another organism, and not in the table's order.

Column: main.pdf-1-Gene_symbol
Genes (17): IGF1 HTR2B HMGCS1 INSIG1 GAPT VSIG4 GIMAP7 CD93 F13A1 FADS1 SQLE MSMO1 FCGBP ALOX5AP LDLR DHCR7 MS4A6A
